Source: Rummagene, which extracts columns of genes from supplementary tables. Genes are given as human symbols even where the study used another organism, and not in the table's order.

Genes (8): CAMP, DCD, DEFB1, DEFB4A, RNASE1, RNASE6, RNASE7, S100A8
Column: mmc1.pdf-2-Unnamed_1

Paper: PMC13546879
